Paper: PMC6837541 (part 3 of 3)
Gene lists read by software from the paper's tables and supplementary files (Rummagene). Names were converted to human gene symbols, whatever the organism studied; row order is not kept.

Column: pcbi.1007445.s002.xlsx-Lung_cancer-SCMarker
Caption: **S1 Data**  Marker gene list.(XLSX)  Click here for additional data file
Genes (929): ABCA3, ABI3, ABRACL, ACAP1, ACP1, ACTA2, ACTR2, ACTR3, ADAM28, ADIRF, AGER, AGPAT2, AGR3, AHSA1, AIM2, AIP, AK2, AKAP13, AKAP9, AKR1A1, AKR1B10, AKR1C2, ALDH3A1, ALOX5AP, ANAPC11, ANAPC16, ANGPT2, ANKRD12, ANKRD28, ANP32A, ANP32E, ANXA1, ANXA11, ANXA4, AP2M1, AP2S1, AP3S1, APMAP, APOBEC3C, APOBEC3G, APOC1, APP, AQP1, AQP3, ARF1, ARGLU1, ARHGAP24, ARHGAP30, ARHGDIA, ARHGEF1, ARID4B, ARID5A, ARL6IP1, ARL6IP4, ARL6IP5, ARLN, ARPC2, ARPC5, ASAH1, ASPH, ASPN, ATG3, ATM, ATP5F1A, ATP5F1B, ATP5F1C, ATP5IF1, ATP5MC1, ATP5MC2, ATP5MJ, ATP5MK, ATP5PB, ATP5PD, ATP5PF, ATP5PO, ATP6AP1, ATP6AP2, ATP6V0E1, ATP6V1B2, ATP6V1F, ATP6V1G1, ATRAID, ATRX, BAG1, BANK1, BAZ1A, BCAM, BCAP31, BGN, BIN1, BIN2, BIRC5, BLK, BLVRA, BNIP3L, BPIFB1, BRD2, BRK1, BTF3, BTF3L4, BTG2, BTG3, BTN3A2, BZW1, C11orf58, C1QA, C1QB, C1QBP, C1S, C1orf56, C3AR1, C9orf78, CA4, CACYBP, CALD1, CALM1, CALM3, CALML3, CALML5, CALR, CAPN2, CAPS, CAPZB, CARD16, CARHSP1, CAST, CAV1, CAVIN2, CCDC107, CCDC12, CCDC167, CCDC80, CCDC85B, CCL3L3, CCL4, CCL4L2, CCL5, CCN2, CCN5, CCNC, CCNDBP1, CCNH, CCNI, CCNL1, CCSER2, CCT2, CCT3, CD151, CD19, CD2, CD247, CD27, CD2BP2, CD300A, CD3D, CD3G, CD44, CD47, CD48, CD53, CD74, CD82, CD8A, CD96, CDC123, CDC42, CDC42SE1, CDC42SE2, CDK5RAP2, CDKN1A, CDKN1B, CELF2, CFAP144, CFAP276, CFAP90, CHMP2A, CHMP4A, CHST12, CIMAP3, CIMIP1, CIRBP, CKS2, CLDN5, CLDND1, CLEC11A, CLEC14A, CLEC4E, CLIC3, CLTA, CLU, CMC1, CNBP, CNIH4, CNOT6L, COL18A1, COL1A1, COL1A2, COL3A1, COL4A1, COL4A2, COL6A3, COMMD6, COPE, COPS6, COPZ1, CORO1A, COX17, COX20, COX4I2, COX5A, COX5B, COX6C, COX7B, COX8A, CPA3, CPVL, CREM, CSDE1, CSF3, CSRNP1, CST7, CSTA, CTLA4, CTSA, CTSW, CUTA, CX3CL1, CXCL10, CXCL11, CXCL12, CXCL13, CXCL17, CXCL3, CYB5R3, CYBA, CYC1, CYCS, CYP1B1, CYTIP, DAB2, DBI, DCN, DCTN3, DDAH2, DDIT4, DDT, DDX24, DDX3X, DENND2D, DHRS7, DHX36, DMAC1, DNAJC15, DNAJC8, DNASE2, DOCK8, DOCK9, DOK2, DPP7, DPY30, DRAM2, DUT, DYNLL1, DYNLRB1, DYNLT1, ECH1, ECHS1, EDNRB, EFHD2, EFNA1, EGFL6, EHF, EIF1AY, EIF1B, EIF2AK2, EIF2S2, EIF3A, EIF3F, EIF3I, EIF3M, EIF4A1, EIF4A2, EIF4G2, EIF5B, EMB, EMC4, EML4, ENTPD1, EPSTI1, ERGIC3, ERH, ERP29, ETFB, EVI2B, EVL, EWSR1, F8, FAM107A, FAM162A, FBXO32, FCGR2B, FCN3, FGA, FGFBP2, FHL1, FKBP2, FKBP3, FKBP5, FLNA, FNBP1, FOLR1, FOLR2, FOXP1, FPR3, FTL, FUS, FXYD3, G0S2, G3BP2, GABARAPL2, GABPB1, GADD45GIP1, GATA2, GCC2, GCHFR, GDF15, GDI2, GEM, GGNBP2, GIMAP4, GIMAP7, GLRX, GMFG, GNAI2, GNAS, GNG5, GNLY, GPBP1, GPC3, GPSM3, GPX4, GRINA, GSTM3, GSTP1, GTF3C6, GUK1, GYPC, GZMA, GZMB, GZMH, GZMK, GZMM, H1-0, H2AJ, H2AZ1, H4C3, HAVCR2, HBA1, HBA2, HBB, HCLS1, HCST, HERPUD1, HEXA, HEXB, HIGD1B, HIGD2A, HINT1, HINT2, HLA-DOB, HLA-DQB1, HLA-DRA, HMGB2, HMGB3, HMGN3, HMOX2, HNMT, HNRNPA1, HNRNPA2B1, HNRNPDL, HNRNPR, HOATZ, HP1BP3, HPGDS, HSD17B10, HSP90B1, HSPA6, HSPA8, HSPH1, HTATIP2, ICA1, ICAM2, ICOS, ID2, IDO1, IDS, IER2, IER3, IFI16, IFI27L2, IFI35, IFIT2, IFRD1, IGFBP4, IGFBP7, IGSF6, IK, IL10RA, IL33R, IL4R, IL6, IL6ST, IMP4, INHBA, INSIG1, INTS6, IRF7, IRF8, ISCU, ITGA1, ITGAE, ITM2A, ITM2C, IVNS1ABP, JAK1, JAM2, JMJD1C, JPT1, JTB, JUND, KIF5B, KIT, KLF6, KLRB1, KLRC1, KLRC2, KLRD1, KLRF1, KLRG1, KRT10, KRT16, KRT19, KRT6A, KTN1, LAMB3, LAMP2, LAMP3, LAMTOR2, LAMTOR4, LAMTOR5, LAPTM5, LAT2, LBH, LCP1, LDHA, LDLR, LEPROTL1, LGALS3, LGALS9, LGMN, LIMA1, LIMCH1, LIMS1, LIPA, LITAF, LRP10, LSM2, LSM5, LSM7, LTA4H, LTAP1, LTC4S, LUC7L3, LUM, LY86, LYAR, LYST, LYZ, MACF1, MAGEA4, MAGEH1, MANF, MAOB, MCAM, MDH1, MDH2, MDM4, MEA1, MEAF6, MED10, METTL26, MFAP4, MFGE8, MGAT1, MGP, MGST3, MIEN1, MMP2, MMRN2, MOB1A, MORF4L2, MPHOSPH8, MRC1, MRFAP1, MS4A2, MS4A6A, MT1A, MTDH, MTHFD2, MUCL1, MX1, MX2, MYL12B, MYL6, MYLK, MZT2A, MZT2B, NAA20, NAA38, NAP1L4, NAPSA, NBEAL1, NCF2, NCOA7, NCOR1, NCOR2, NDUFA1, NDUFA12, NDUFA2, NDUFA3, NDUFA5, NDUFA6, NDUFA8, NDUFAF3, NDUFAF8, NDUFB10, NDUFB11, NDUFB2, NDUFB7, NDUFB8, NDUFB9, NDUFS2, NDUFS5, NDUFS6, NDUFS7, NDUFS8, NDUFV2, NEDD8, NFKBIA, NIBAN1, NKG7, NKTR, NME4, NOP53, NPDC1, NPM1, NR3C1, NSD3, NT5C3A, NUCB2, NUDT5, OAS1, ODF2L, OGA, OLR1, ORAI2, ORMDL1, OS9, OSTC, OSTF1, OXNAD1, P4HB, PABPC1, PAIP2, PARP8, PARP9, PAXX, PBXIP1, PCMT1, PCNA, PCNP, PCOLCE, PCSK1N, PCSK7, PDAP1, PDCD4, PDIA3, PDIA4, PDIA6, PDLIM2, PDLIM3, PFDN2, PFKP, PGC, PGK1, PHB1, PHF11, PIERCE1, PIK3IP1, PIK3R1, PIM1, PIN1, PIP4K2A, PKM, PLA2G2A, PLAAT4, PLAC8, PLAUR, PLEKHF2, PLIN2, PLP2, PLSCR1, PMAIP1, PMF1, PMP22, PNN, PODXL, POLE4, POLR2E, POLR2G, POLR2I, POLR3GL, POMP, POU2F2, PPA1, PPIA, PPIB, PPM1G, PPM1K, PPP1CA, PPP1CC, PPP1R12A, PPP1R14A, PPP1R2, PPP2R5C, PPP4C, PPT1, PRCP, PRDX1, PRDX4, PRDX6, PRELID1, PRKAR1A, PRMT1, PRMT2, PRPF40A, PRR13, PRSS23, PRX, PSAP, PSENEN, PSMA2, PSMA7, PSMB1, PSMB3, PSMB5, PSMB7, PSMB8, PSMB9, PSMC3, PSMD4, PSMD7, PSME1, PTGER2, PTP4A1, PTPN22, PTPN4, PTPN6, PTPN7, PTTG1IP, PYCARD, PYURF, RAB10, RAB11A, RAB25, RAB27A, RAB2A, RAB7A, RAD21, RAD23A, RALY, RAMP2, RANBP1, RAP1A, RAP1B, RARRES1, RARRES2, RASSF7, RBM25, RBM3, RBM39, RBM8A, RBMX, RBPJ, RDX, REEP5, RER1, RESF1, REX1BD, RGS10, RGS2, RGS3, RGS5, RHEB, RHEX, RHOA, RHOC, RHOH, RND1, RNF13, RNF130, RNF145, RNF167, RNF19A, RNF213, RNF7, RNH1, RNPS1, ROCK1, RPA3, RPGR, RSBN1L, RSPH1, RTKN2, RWDD1, S100A12, S100A2, S100A3, S100A4, S100A7, S1PR5, SAA1, SAA2, SAMD9L, SAMSN1, SAP18, SBDS, SCAND1, SCGB1A1, SCGB3A1, SCGB3A2, SCN7A, SCP2, SDC2, SDHC, SEC11C, SEC14L1, SEC61B, SEC61G, SELENOK, SELENOM, SERBP1, SERP1, SERPINB1, SERPING1, SERTAD1, SF1, SF3B1, SF3B2, SFRP2, SFTPA1, SFTPA2, SFTPB, SFTPC, SFTPD, SH2D2A, SH3BGRL, SH3KBP1, SHFL, SHISA5, SIRPG, SIVA1, SKAP1, SLC2A1, SLC31A2, SLC39A1, SLCO2A1, SLFN5, SLIRP, SLPI, SLTM, SMARCB1, SMC3, SMC4, SMCHD1, SMCO4, SMIM14, SNCG, SNRNP70, SNRPB, SNRPB2, SNRPC, SNRPD1, SNRPD2, SNRPD3, SNRPG, SNRPN, SNTN, SNX3, SOCS3, SOD1, SON, SOX7, SPARC, SPARCL1, SPCS1, SPG21, SPMIP6, SPRY1, SRRM1, SRRM2, SRSF11, SRSF3, SRSF5, SRSF7, SSB, SSBP1, SSR2, SSR3, ST13, STAT3, STK17A, STK17B, STOML2, STRAP, SUB1, SULF1, SUMO2, SUMO3, SUPT4H1, SYNE2, SYPL1, SYTL1, TACC1, TAF1D, TANK, TAX1BP1, TBC1D4, TBCA, TBCB, TCIM, TFF3, THBS2, THRAP3, TKT, TMBIM4, TMBIM6, TMED10, TMED9, TMEM100, TMEM141, TMEM147, TMEM14A, TMEM14B, TMEM14C, TMEM160, TMEM190, TMEM204, TMEM230, TMEM243, TMEM258, TNFRSF13C, TNFSF13B, TNNC1, TNRC6B, TPD52L1, TPM3, TPPP3, TPSAB1, TPSB2, TPST2, TPT1, TRAF3IP3, TRAPPC1, TSC22D4, TSPO, TSPYL2, TTC38, TUBA4A, TXN, TXNDC17, TYROBP, U2SURP, UBC, UBE2A, UBE2B, UBE2D1, UBE2T, UBXN1, UBXN4, UFD1, UPK3B, UQCR10, UQCR11, UQCRC2, UQCRFS1, UQCRH, USP15, UXT, VAMP5, VAMP8, VAPA, VASP, VBP1, VDAC2, VDAC3, VIPR1, VPREB3, VPS28, VSIR, VWA5A, VWF, WTAP, XCL1, XRCC5, YBX1, YPEL5, YWHAB, YWHAH, YWHAQ, ZBTB16, ZC3HAV1, ZDHHC12, ZEB2, ZFP36L2, ZNF207, ZNF428, ZNF706, ZNHIT1

Column: pcbi.1007445.s002.xlsx-Lung_cancer-Top_expressed
Caption: **S1 Data**  Marker gene list.(XLSX)  Click here for additional data file
Genes (938): ABRACL, ACAP1, ACP1, ACP5, ACTB, ACTG1, ACTR2, ACTR3, ADRM1, AIF1, AKAP13, ALDOA, ALOX5AP, ANAPC11, ANAPC16, ANKRD12, ANP32B, ANXA1, ANXA11, ANXA2, ANXA5, AP2M1, AP2S1, APLP2, APOBEC3G, APOC1, APOE, APRT, AREG, ARF1, ARF4, ARF6, ARGLU1, ARHGDIA, ARHGDIB, ARL6IP1, ARL6IP4, ARL6IP5, ARLN, ARPC1B, ARPC2, ARPC3, ARPC4, ARPC5, ARPC5L, ASAH1, ATF4, ATOX1, ATP1A1, ATP1B3, ATP5F1A, ATP5F1B, ATP5F1C, ATP5F1D, ATP5F1E, ATP5IF1, ATP5MC1, ATP5MC2, ATP5MC3, ATP5ME, ATP5MF, ATP5MG, ATP5MJ, ATP5MK, ATP5PB, ATP5PD, ATP5PF, ATP5PO, ATP6AP2, ATP6V0B, ATP6V0E1, ATP6V1F, ATP6V1G1, ATRAID, AURKAIP1, B2M, BAX, BBLN, BCAP31, BIRC3, BLOC1S1, BRK1, BSG, BST2, BTF3, BTG1, BTG2, BUB3, C11orf58, C12orf57, C19orf53, C1QA, C1QB, C1QC, C1orf162, CACYBP, CALM1, CALM2, CALM3, CALR, CANX, CAP1, CAPG, CAPZA1, CAPZA2, CAPZB, CARD16, CAST, CBX3, CCDC85B, CCL18, CCL3, CCL4, CCL5, CCND3, CCNI, CCNL1, CCT3, CCT4, CD151, CD164, CD2, CD27, CD37, CD3D, CD3E, CD3G, CD44, CD47, CD48, CD52, CD53, CD55, CD59, CD63, CD68, CD69, CD7, CD74, CD9, CD99, CDC37, CDC42, CELF2, CFL1, CFLAR, CHCHD2, CHMP2A, CHMP4A, CHMP5, CIAO2B, CIB1, CIRBP, CKLF, CLEC2B, CLEC2D, CLIC1, CLK1, CLTA, CNBP, COMMD6, COMT, COPE, COPS6, COPS9, COPZ1, CORO1A, COTL1, COX14, COX17, COX4I1, COX5A, COX5B, COX6A1, COX6B1, COX6C, COX7A2, COX7A2L, COX7B, COX7C, COX8A, COXFA4, COXFA4L3, CRIP1, CSDE1, CSNK1A1, CSNK2B, CST3, CST7, CSTB, CTSA, CTSB, CTSC, CTSD, CTSH, CTSL, CTSS, CTSW, CTSZ, CUTA, CXCL13, CXCR4, CYB5A, CYBA, CYCS, CYRIB, CYTIP, DAD1, DAZAP2, DBI, DDIT4, DDT, DDX17, DDX24, DDX3X, DDX5, DEK, DGUOK, DNAJA1, DNAJB1, DNAJB6, DNAJC8, DPP7, DPY30, DRAP1, DSTN, DUSP1, DUSP4, DUT, DYNLL1, DYNLRB1, DYNLT1, ECH1, EDF1, EEF1A1, EEF1B2, EEF1D, EEF2, EID1, EIF1, EIF2S2, EIF3D, EIF3E, EIF3F, EIF3G, EIF3H, EIF3I, EIF3K, EIF3L, EIF3M, EIF4A1, EIF4A2, EIF4G2, EIF5, EIF5B, EIF6, ELF1, ELOB, ELOC, EMP3, ENO1, ENSA, ENY2, ERGIC3, ERH, ERP29, EVI2B, EVL, EZR, FAU, FCER1G, FCGRT, FIS1, FKBP1A, FKBP2, FKBP5, FKBP8, FOS, FOSB, FTH1, FTL, FUS, FXYD5, FYB1, GABARAPL2, GADD45B, GADD45GIP1, GAPDH, GBP2, GCHFR, GDI2, GHITM, GIMAP4, GIMAP7, GLIPR1, GLRX, GLUL, GMFG, GNAS, GNG5, GNLY, GPBP1, GPR183, GPSM3, GPX1, GPX4, GRN, GSTK1, GSTO1, GSTP1, GTF3A, GTF3C6, GUK1, GYPC, GZMA, GZMB, GZMH, GZMK, H2AZ1, H2AZ2, H3-3B, HBB, HCLS1, HCST, HERPUD1, HIGD2A, HINT1, HLA-A, HLA-B, HLA-C, HLA-DMA, HLA-DPA1, HLA-DPB1, HLA-DQA1, HLA-DQB1, HLA-DRA, HLA-DRB1, HLA-DRB5, HLA-E, HLA-F, HMGB1, HMGB2, HMGN1, HMGN3, HNRNPA0, HNRNPA1, HNRNPA2B1, HNRNPA3, HNRNPC, HNRNPDL, HNRNPF, HNRNPK, HNRNPM, HNRNPU, HOPX, HSBP1, HSP90AA1, HSP90AB1, HSP90B1, HSPA1A, HSPA1B, HSPA5, HSPA8, HSPB1, HSPD1, HSPE1, ICAM3, ID2, IDH2, IER2, IFI16, IFI27, IFI27L2, IFI6, IFITM2, IFITM3, IL2RG, IL32, IL7R, ILF2, IQGAP1, IRF1, ISCU, ISG15, ISG20, ITGB2, ITM2A, ITM2B, JAK1, JPT1, JTB, JUN, JUNB, KDELR2, KIF5B, KLF6, KLRB1, KMT2E, KRT10, KRT18, KRT19, KRT7, KRTCAP2, KTN1, LAMTOR1, LAMTOR2, LAMTOR4, LAMTOR5, LAPTM4A, LAPTM5, LCK, LCP1, LDHA, LDHB, LEPROTL1, LGALS1, LGALS3, LIMD2, LITAF, LMAN2, LMNA, LRPAP1, LRRFIP1, LSM2, LSM3, LSM4, LSM5, LSM7, LSP1, LTAP1, LTB, LUC7L3, LY6E, LYZ, MACROH2A1, MAP1LC3B, MBNL1, MCL1, MDH1, MDH2, MDK, MEAF6, METTL26, MGST1, MGST3, MICOS10, MICOS13, MIF, MOB1A, MORF4L1, MRFAP1, MRPL14, MRPL20, MRPL33, MRPL41, MRPL51, MRPS21, MSN, MT-ATP6, MT-CO1, MT-CO2, MT-CO3, MT-CYB, MT-ND1, MT-ND2, MT-ND3, MT-ND4, MT-ND5, MT2A, MTDH, MYH9, MYL12A, MYL12B, MYL6, MZT2A, MZT2B, N4BP2L2, NACA, NAP1L1, NCOR2, NDFIP1, NDUFA1, NDUFA11, NDUFA12, NDUFA13, NDUFA2, NDUFA3, NDUFA6, NDUFAB1, NDUFAF3, NDUFB1, NDUFB10, NDUFB11, NDUFB2, NDUFB3, NDUFB4, NDUFB5, NDUFB7, NDUFB8, NDUFB9, NDUFC2, NDUFS5, NDUFS6, NDUFS7, NDUFS8, NDUFV2, NEDD8, NFKBIA, NHP2, NICOL1, NKG7, NOP10, NOP53, NPC2, NPM1, NUCKS1, NUCLEOLIN, NUDC, NUPR1, OAZ1, OCIAD2, OST4, OSTC, P4HB, PA2G4, PABPC1, PAIP2, PAPOLA, PARK7, PARP1, PAXX, PCBP1, PCBP2, PCNP, PDCD6, PDIA3, PDIA6, PEBP1, PERP, PFDN2, PFDN5, PFN1, PGK1, PHB1, PHPT1, PIK3IP1, PKM, PLAAT4, PLIN2, PLP2, PNISR, PNRC1, POLR1D, POLR2J, POLR2K, POLR2L, POMP, PPA1, PPDPF, PPIA, PPIB, PPIG, PPP1CA, PPP1CB, PPP1R15A, PPP1R2, PPP2R5C, PPP4C, PRDX1, PRDX2, PRDX5, PRDX6, PRELID1, PRF1, PRKAR1A, PRPF38B, PRR13, PRRC2C, PSAP, PSMA1, PSMA2, PSMA4, PSMA5, PSMA7, PSMB1, PSMB2, PSMB3, PSMB6, PSMB7, PSMB8, PSMB9, PSMC5, PSMD4, PSMD7, PSMD8, PSME1, PSME2, PTGES3, PTMA, PTPRC, PYCARD, PYURF, RAB11A, RAB1A, RAB2A, RAB5C, RAB5IF, RAB7A, RABAC1, RAC2, RACK1, RAD23A, RALY, RAN, RANBP1, RAP1A, RBM25, RBM3, RBM39, RBM8A, RBMX, RBPJ, RBX1, REEP5, RER1, REX1BD, RGCC, RGS1, RGS10, RGS2, RHOA, RHOB, RHOC, RHOG, RNASE1, RNASET2, RNF181, RNF213, RNF7, RNH1, RNPS1, ROMO1, RPL10, RPL10A, RPL11, RPL12, RPL13, RPL13A, RPL14, RPL15, RPL17, RPL18, RPL18A, RPL19, RPL21, RPL22, RPL23, RPL23A, RPL24, RPL26, RPL27, RPL27A, RPL28, RPL29, RPL3, RPL30, RPL31, RPL32, RPL34, RPL35, RPL35A, RPL36, RPL36A, RPL36AL, RPL37, RPL37A, RPL38, RPL39, RPL4, RPL41, RPL5, RPL6, RPL7, RPL7A, RPL8, RPL9, RPLP0, RPLP1, RPLP2, RPN2, RPS10, RPS11, RPS12, RPS13, RPS14, RPS15, RPS15A, RPS16, RPS17, RPS18, RPS19, RPS19BP1, RPS2, RPS20, RPS21, RPS23, RPS24, RPS25, RPS26, RPS27, RPS27A, RPS27L, RPS28, RPS29, RPS3, RPS3A, RPS4X, RPS4Y1, RPS5, RPS6, RPS7, RPS8, RPS9, RPSA, RSL1D1, RSL24D1, RSRC2, RTN4, RTRAF, RWDD1, S100A10, S100A11, S100A4, S100A6, S100A8, S100A9, SAMSN1, SAP18, SAT1, SCAF11, SCAND1, SCP2, SDCBP, SEC11A, SEC61B, SEC61G, SEC62, SELENOH, SELENOK, SELENOS, SELENOT, SELENOW, SERBP1, SERF2, SERP1, SERPINA1, SERPINB1, SET, SF1, SF3B1, SF3B2, SF3B5, SFPQ, SFT2D1, SFTPC, SH3BGRL, SH3BGRL3, SIVA1, SKP1, SLA, SLC16A3, SLC25A3, SLC25A5, SLC25A6, SLC2A3, SLC3A2, SLIRP, SLPI, SMDT1, SMIM26, SNRPB, SNRPB2, SNRPC, SNRPD1, SNRPD2, SNRPD3, SNRPE, SNRPF, SNRPG, SNX3, SOCS3, SOD1, SOD2, SON, SP100, SPCS1, SPCS2, SPINT2, SPOCK2, SPP1, SQSTM1, SRGN, SRI, SRP14, SRP9, SRRM1, SRRM2, SRSF11, SRSF2, SRSF3, SRSF5, SRSF7, SSB, SSBP1, SSR2, SSR3, SSR4, ST13, STAT1, STAT3, STK17A, STK17B, STK4, STMN1, STMP1, SUB1, SUMO1, SUMO2, SUMO3, SUPT4H1, SYF2, SYNGR2, TAF7, TAGLN2, TALDO1, TAP1, TAPBP, TAX1BP1, TBCA, TBCB, TCF25, TERF2IP, THRAP3, TIMP1, TKT, TMA7, TMBIM4, TMBIM6, TMCO1, TMED10, TMED2, TMED9, TMEM123, TMEM147, TMEM14B, TMEM14C, TMEM165, TMEM219, TMEM230, TMEM258, TMEM50A, TMEM59, TMSB10, TMSB4X, TNFAIP3, TOMM20, TOMM7, TPI1, TPM3, TPM4, TPT1, TRA2B, TRAM1, TRAPPC1, TRIR, TRMT112, TSC22D3, TSPO, TSTD1, TUBA1A, TUBA1B, TUBA4A, TUBB, TUBB4B, TUFM, TXN, TXNDC17, TXNIP, TYMP, TYROBP, UBA52, UBB, UBC, UBE2B, UBE2D2, UBE2D3, UBE2I, UBE2L6, UBE2N, UBL5, UBXN1, UBXN4, UCP2, UFC1, UGP2, UQCR10, UQCR11, UQCRB, UQCRH, UQCRQ, UXT, VAMP2, VAMP5, VAMP8, VAPA, VDAC1, VIM, VMP1, VPS28, VPS29, WDR1, WDR83OS, WIPF1, WSB1, XBP1, XRCC5, XRCC6, YBX1, YWHAB, YWHAE, YWHAQ, YWHAZ, ZFAND5, ZFP36, ZFP36L1, ZFP36L2, ZNF706, ZNHIT1

Column: pcbi.1007445.s002.xlsx-Lung_cancer-Top_Variable
Caption: **S1 Data**  Marker gene list.(XLSX)  Click here for additional data file
Genes (1702): A1BG, A2M, AAK1, AARSD1, AASDH, ABCA5, ABCA7, ABCB1, ABHD17B, ABLIM1, ABRAXAS1, ABTB1, ACAP1, ACD, ACSS1, ACTA2, ACTR6, ACVRL1, ADAM19, ADAM28, ADAT1, ADCK5, ADD3, ADIRF, ADM, ADPRM, ADRB2, AEBP1, AEN, AGER, AGR2, AGR3, AIF1, AIM2, AK1, AK9, AKAP10, AKAP12, AKAP5, AKAP7, AKAP8, AKNA, AKR1B10, AKR1C1, AKR1C2, AKR1C3, AKT3, AKTIP, ALDOC, ALG12, ALG6, ALKBH6, ALOX5AP, AMMECR1, AMN1, ANAPC4, ANGEL2, ANGPT2, ANGPTL4, ANK3, ANKDD1A, ANKHD1, ANKRA2, ANKRD13D, ANKRD28, ANKRD36, ANKRD36B, ANKRD36C, ANKRD44, ANKRD46, ANKRD49, ANKS1B, ANKS3, ANKZF1, ANO9, ANXA2R, ANXA3, AOAH, AP1G2, AP3M2, AP4B1, APBA2, APBB1, APOBEC3A, APOBEC3C, APOBEC3D, APOBEC3G, APOBEC3H, APOC1, APOD, APOE, APOL3, APOLD1, AQP1, AQP3, AQP4, ARAP2, AREG, ARHGAP15, ARHGAP24, ARHGAP25, ARHGAP29, ARHGAP30, ARHGAP45, ARHGAP9, ARHGEF1, ARHGEF26, ARHGEF3, ARHGEF9, ARID5A, ARID5B, ARL4C, ARL4D, ARMCX5, ARMH3, ARSG, ASB2, ASF1A, ASNS, ASPH, ASTE1, ATF7IP, ATF7IP2, ATG16L1, ATG2A, ATG4D, ATM, ATOSA, ATP2A3, ATP6V0E2, ATP8A1, ATXN7, ATXN7L1, AUTS2, AVL9, AZGP1, B3GAT2, B4GALT1, BANK1, BANP, BATF, BBS4, BCAS4, BCL11A, BCL11B, BCL2, BCL2A1, BCL2L11, BEX2, BGN, BICD1, BICDL1, BIN2, BIRC3, BIRC5, BLK, BLNK, BLOC1S5, BMAL1, BPGM, BRD10, BRD8, BSDC1, BTD, BTG2, BTLA, BTN2A1, BTN3A1, BTN3A2, BTN3A3, BTNL9, C11orf21, C12orf75, C12orf76, C16orf54, C16orf89, C19orf25, C19orf33, C1QA, C1QB, C1QC, C1R, C1S, C1orf162, C1orf56, C21orf91, C4BPA, C7, C9orf85, CA12, CA2, CA4, CA5B, CABIN1, CADM1, CALCRL, CALD1, CAMK2G, CAMK4, CAPN12, CAPN7, CAPS, CARD11, CARD8, CARF, CARS1, CASP8, CASS4, CAV1, CAV2, CAVIN1, CAVIN2, CBLB, CBR4, CBX7, CCAR2, CCDC159, CCDC174, CCDC66, CCDC80, CCDC82, CCDC88B, CCDC88C, CCL13, CCL18, CCL2, CCL20, CCL21, CCL28, CCL3, CCL3L3, CCL4, CCL4L2, CCL5, CCN1, CCN2, CCND1, CCND2, CCR5, CCR6, CCR7, CCSER2, CD14, CD180, CD19, CD2, CD200R1, CD22, CD226, CD247, CD27, CD28, CD37, CD3D, CD3E, CD3G, CD40LG, CD5, CD52, CD6, CD68, CD69, CD7, CD70, CD74, CD79A, CD79B, CD84, CD8A, CD8B, CD93, CD96, CDADC1, CDC14A, CDC20, CDC42EP3, CDC42SE1, CDH5, CDK17, CDK5RAP1, CDK5RAP2, CDKAL1, CDKN1B, CDKN2A, CDKN2AIP, CDKN2C, CDPF1, CDR2, CEACAM6, CEMIP2, CENPC, CENPM, CENPT, CEP120, CEP135, CEP164, CEP250, CEP44, CEP78, CEP85L, CERK, CERS4, CFD, CFL2, CGRRF1, CH25H, CHERP, CHI3L1, CHI3L2, CHMP7, CHN1, CHST12, CISH, CLDN15, CLDN18, CLDN4, CLDN5, CLDND1, CLEC14A, CLEC2D, CLIC3, CLIC5, CLK4, CLNK, CLU, CMC1, CMTM8, CMTR2, CNBD2, CNN3, CNOT6L, CNST, COBLL1, COG1, COG8, COL18A1, COL1A1, COL1A2, COL3A1, COL4A1, COL4A2, COL5A2, COL6A1, COL6A2, COL6A3, COQ10A, COQ6, COQ7, CORO1A, COX18, COX19, COX7A1, COXFA4L2, COXFA4L3, CP, CPA3, CPE, CPNE2, CPNE7, CRABP2, CREBZF, CREM, CRLF3, CRTAM, CRYAB, CSAD, CSF1, CSF3, CSKMT, CSRP2, CST3, CST7, CSTB, CSTF2T, CTHRC1, CTLA4, CTSB, CTSD, CTSE, CTSL, CTSW, CWC25, CWF19L2, CX3CL1, CXCL1, CXCL10, CXCL11, CXCL13, CXCL17, CXCL2, CXCL3, CXCL9, CXCR3, CXCR4, CXCR6, CXorf38, CYB5A, CYFIP2, CYP3A5, CYP4B1, CYSLTR1, CYTH4, D2HGDH, DAPK2, DCAF16, DCN, DCP1B, DDHD1, DDIT3, DDIT4, DDX19A, DDX20, DDX39B, DDX55, DEF6, DENND1C, DENND2D, DENND4A, DEPP1, DERL3, DGKA, DGKE, DGKZ, DHRS12, DIDO1, DIP2A, DIS3L2, DKK3, DMKN, DMTF1, DNAJB1, DNAJB4, DNAJB9, DNAJC24, DNASE1, DOCK8, DOCK9, DPF2, DPH5, DPH7, DPP4, DTHD1, DTX3, DUSP16, DUSP2, DUSP4, DUSP6, DXO, DYRK2, DZIP3, EBLN2, EDN1, EDNRB, EDRF1, EEF1A1, EEF1AKMT1, EEF1G, EEIG1, EGFL7, EHD1, EID3, EIF1AY, EIF5A2, EIF5AL1, ELAC1, ELF3, ELMO1, ELMOD3, ELOVL6, EMB, EMCN, EML2, EML4, EMP1, EMP2, EOMES, EPAS1, EPB41, EPC1, EPCAM, EPM2AIP1, EPS15L1, ERAP2, ERCC5, ERN1, ERRFI1, ERV3-1, ERVK3-1, ESAM, ESCO1, ETFDH, ETS1, EXOC2, EXOC6, EXOG, EZH1, F2R, F3, F5, F8, FABP3, FABP4, FABP7, FAM107A, FAM117A, FAM13B, FAM219B, FAM43A, FAM53C, FAM76A, FAM78A, FAS, FASLG, FBLN1, FBLN5, FBLN7, FBP1, FBXO2, FBXO3, FBXO32, FBXO4, FBXO44, FCER1G, FCGR3A, FCHSD1, FCN1, FCN3, FCRL5, FCRL6, FCRLA, FGA, FGB, FGD3, FGFBP2, FGG, FHIP2A, FHIP2B, FHL1, FKBP11, FKBP2, FLI1, FLT1, FLT3LG, FLYWCH1, FMO2, FN1, FOLR1, FOLR2, FOS, FRY, FXYD1, FXYD3, FYCO1, FYN, G0S2, G2E3, GAB3, GABARAP, GABPB1, GADD45B, GADD45G, GALM, GALT, GAMT, GAPDH, GAPT, GAS6, GATA2, GATA3, GBP1, GBP3, GBP5, GCC1, GCC2, GDF11, GDF15, GFI1, GFOD1, GIGYF1, GIMAP1, GIMAP2, GIMAP4, GIMAP5, GIMAP6, GIMAP7, GIMAP8, GJA1, GLCCI1, GLI4, GLMN, GLUL, GNB5, GNG11, GNG2, GNG7, GNLY, GNPDA2, GOLGA8A, GOLGA8B, GPATCH1, GPATCH8, GPD1L, GPHRB, GPM6B, GPNMB, GPR132, GPR155, GPR171, GPR18, GPR183, GPR65, GPR82, GPRC5A, GPS2, GPX1, GPX2, GPX3, GRAP2, GRIPAP1, GRK5, GRK6, GSTM3, GTSF1, GZMA, GZMB, GZMH, GZMK, GZMM, H1-2, H1-3, H2AC25, H2BC15, H2BC21, H2BC9, HACL1, HAMP, HAUS3, HAUS5, HAVCR2, HBA1, HBA2, HBB, HEG1, HELB, HELZ2, HERC1, HERC5, HERC6, HERPUD1, HES1, HEXIM1, HILPDA, HLA-A, HLA-C, HLA-DOB, HLA-DPA1, HLA-DPB1, HLA-DQA1, HLA-DQA2, HLA-DQB1, HLA-DRA, HLA-DRB1, HLA-DRB5, HMBOX1, HMGB2, HMGB3, HOPX, HOXB2, HPGD, HPGDS, HPS4, HS3ST3B1, HSD17B7, HSH2D, HSPA13, HSPA1A, HSPA1B, HSPA2, HSPA6, HSPB1, HSPH1, HYAL2, ICA1, ICAM1, ICAM2, ICAM3, ICOS, ID1, ID2, ID3, IDI1, IDO1, IFI27, IFI44L, IFI6, IFIT1, IFIT2, IFIT3, IFIT5, IFITM1, IFITM3, IFNG, IGFBP3, IGFBP4, IGFBP5, IGFBP6, IGFBP7, IGLL5, IKBKE, IKZF1, IKZF2, IKZF3, IKZF5, IL10, IL10RA, IL12RB1, IL16, IL18R1, IL18RAP, IL1B, IL1RN, IL21R, IL2RA, IL2RB, IL32, IL33R, IL6, IL7R, IMMP1L, IMPA1, ING5, INPP4A, INPP4B, INPP5D, INTS4, INTS6, INTS8, IP6K1, IPCEF1, IRAG2, IRAK4, IRF1, IRF4, IRF8, IRF9, ISG15, ISG20, ITFG2, ITGA1, ITGA4, ITGAL, ITGB7, ITK, ITM2A, ITM2C, ITPKB, ITPR1, ITPRIPL1, JADE1, JADE2, JAK3, JAKMIP1, JSRP1, JUN, JUNB, KAT2B, KAT6B, KATNB1, KBTBD3, KBTBD4, KDM4C, KDM5D, KHNYN, KIAA0040, KIAA0513, KIAA0586, KIF20B, KIF2A, KIR2DL4, KIT, KLF12, KLF13, KLHDC4, KLHL28, KLHL36, KLK5, KLRB1, KLRC1, KLRC2, KLRC4, KLRD1, KLRF1, KLRG1, KPNA5, KRI1, KRR1, KRT15, KRT17, KRT18, KRT19, KRT6A, KRT7, KRT8, KRT86, KTI12, L3HYPDH, L3MBTL3, LAG3, LAIR2, LAT, LAX1, LAYN, LBH, LCK, LCN2, LDB2, LDLR, LDLRAD4, LDLRAP1, LEAP2, LEF1, LGALS1, LHFPL6, LIAS, LIFR, LIPT1, LMBR1L, LMOD3, LNPEP, LONP2, LPAR2, LPAR5, LPAR6, LPIN1, LRCH1, LRRC32, LRRC8C, LST1, LTB, LTB4R, LTBP4, LTC4S, LTF, LTN1, LTO1, LUM, LY9, LYAR, LYRM7, LYRM9, LYST, LYZ, MAF, MAGEA4, MAGEH1, MAL, MALT1, MAP2K6, MAP3K14, MAP3K6, MAP4K1, MAP4K2, MAPDA, MARCKSL1, MARCO, MATK, MBD5, MBP, MCAM, MCOLN2, MCTP2, MDK, MDM4, MED17, MED23, MED7, MEF2C, MEI1, METTL16, METTL17, METTL18, METTL3, METTL4, METTL6, METTL8, MFAP4, MFNG, MGP, MGST1, MIB2, MIGA2, MLH3, MLLT11, MLLT3, MLLT6, MMP12, MMP2, MMP7, MMP9, MNAT1, MOAP1, MORN3, MPHOSPH10, MPHOSPH8, MPHOSPH9, MPRIP, MPZL3, MRE11, MRI1, MRNIP, MRPS31, MS4A1, MS4A2, MS4A6A, MSC, MSL2, MSL3, MSLN, MT-CYB, MT-ND1, MT-ND2, MT1A, MT1E, MT1G, MT1M, MT1X, MT2A, MTG1, MTMR9, MTO1, MTRFR, MTX3, MUC1, MUCL1, MVB12B, MX1, MX2, MXD4, MYC, MYL9, MYNN, MYO1F, MYO1G, MZB1, MZF1, NAA16, NAALADL1, NABP1, NAPB, NAPSA, NBEAL1, NCALD, NCK2, NCOR2, NCR3, NDE1, NELL2, NFATC1, NFATC2, NFKBIA, NFKBID, NFRKB, NGDN, NHERF2, NIBAN1, NIN, NIPAL3, NKG7, NKRF, NKTR, NLRC3, NLRC5, NLRP1, NMT2, NNMT, NOTCH4, NPAT, NPC2, NPRL2, NQO1, NR1D2, NR2C2AP, NR3C1, NR4A2, NSD1, NSG1, NSUN6, NUCB2, NUDT4, NUP107, NUP160, NUP210, NUP88, NUPR1, NXPE3, OASL, OBI1, ODF2L, OFD1, OGA, OGT, OLFM2, OMA1, OPA3, ORAI2, ORC2, OSM, OXNAD1, P2RX5, P2RY10, P2RY8, PABIR2, PABIR3, PAEP, PANK4, PAPOLG, PARD6A, PARP11, PARP15, PARP8, PASK, PATJ, PATL2, PBX4, PBXIP1, PCED1B, PCF11, PCID2, PCMTD2, PCNX1, PCNX2, PCOLCE, PCSK1N, PCSK7, PDCD1, PDCD4, PDE3B, PDE4B, PDE4D, PDE7A, PDGFRB, PDLIM2, PDZK1IP1, PEBP4, PERP, PGC, PGGHG, PGM2L1, PHC3, PHF1, PHKG1, PHTF1, PIBF1, PIGR, PIK3CD, PIK3CG, PIK3IP1, PIK3R1, PILRB, PIM1, PIM2, PIP4K2A, PITPNC1, PJA1, PKIG, PLAC8, PLAC9, PLAT, PLCG1, PLCG2, PLEKHB1, PLEKHF1, PLEKHF2, PLTP, PLVAP, PLXNA3, PMAIP1, PNN, POC5, PODXL, POLG2, POLK, POLM, POLR1E, POLR2J3, POMC, POSTN, POU2AF1, POU2F2, PPIL2, PPM1K, PPP1R14A, PPP1R16B, PPP1R3E, PPP2R2B, PPP2R5C, PPP6R2, PPWD1, PRAF2, PRDM1, PRDM2, PRDX4, PREPL, PRF1, PRIM1, PRKAA1, PRKCB, PRKCH, PRKCQ, PRKD2, PRPF39, PRR4, PRR5, PRR5L, PRR7, PRSS23, PSAP, PSD4, PSTPIP1, PTAR1, PTCD3, PTGDR, PTGDS, PTGER2, PTGER4, PTGR1, PTGS2, PTP4A3, PTPN22, PTPN4, PTPN7, PTPRB, PTPRC, PTPRN2, PTTG1, PUS7L, PWWP2A, PYHIN1, QRSL1, R3HCC1L, RAB11FIP4, RAB33A, RAB37, RABGAP1L, RAD51D, RAD9A, RALGAPA1, RALGPS2, RAMP2, RAMP3, RANGAP1, RAPGEF6, RARRES1, RARRES2, RASA2, RASA3, RASAL3, RASD1, RASGRP1, RASGRP2, RASSF1, RASSF5, RBL2, RBM33, RBM34, RBM38, RBM4, RBM43, RBM48, RBP1, RBP4, RBP7, RCAN3, RCBTB2, RCSD1, RDH13, RECK, RESF1, REV3L, RFXAP, RGCC, RGL4, RGP1, RGS1, RGS13, RGS14, RGS16, RGS2, RGS5, RGS9, RHEX, RHOH, RHOT2, RHOV, RIC3, RICTOR, RIGI, RINL, RIPOR2, RLIG1, RNASE1, RND1, RNF113A, RNF125, RNF166, RNF19A, RNF214, RNF216, RNF34, RNGTT, RORA, RPAP2, RPGR, RPL17, RPL31, RPL37, RPL41, RPL6, RPL7, RPS29, RPS3A, RPS4Y1, RPS6KA5, RPUSD2, RSAD2, RSBN1, RSBN1L, RTKN2, RUNX2, RUNX3, S100A12, S100A14, S100A16, S100A2, S100A4, S100A6, S100A7, S100A8, S100A9, S100B, S100P, S100PBP, S1PR1, S1PR4, S1PR5, SAA1, SAFB2, SAMD3, SAMD9, SARDH, SASH3, SAT1, SATB1, SBF1, SC5D, SCAI, SCAPER, SCGB1A1, SCGB3A1, SCGB3A2, SCML4, SCRN2, SCYL3, SDC1, SDF2L1, SEC11C, SEL1L3, SELENBP1, SELENOM, SELENOP, SELL, SEMA4D, SENP7, SERPINA1, SERPINB9, SERPINE1, SERPINE2, SERPINF1, SERPING1, SESN1, SESN3, SFI1, SFN, SFRP2, SFTA2, SFTPA1, SFTPA2, SFTPB, SFTPC, SFTPD, SFXN1, SGTB, SH2B1, SH2D1A, SH2D2A, SH2D3C, SH3KBP1, SHFL, SHISAL2A, SHPRH, SIDT1, SIGIRR, SIRAL2, SIRPG, SIT1, SKAP1, SKIC2, SLA2, SLAMF1, SLAMF6, SLAMF7, SLAMF9, SLC16A7, SLC25A20, SLC25A38, SLC25A42, SLC25A45, SLC26A2, SLC27A5, SLC2A11, SLC2A3, SLC34A2, SLC35E2B, SLC38A1, SLC38A5, SLC41A1, SLC4A7, SLC7A5, SLC7A6, SLC7A6OS, SLC9A9, SLCO2A1, SLCO4A1, SLFN12L, SLFN5, SLPI, SMAGP, SMCHD1, SMG6, SMIM1, SMIM14, SMIM22, SMIM8, SMPD1, SNAI3, SNAP47, SNCG, SNRK, SNTB2, SOCS1, SOCS3, SOD3, SORL1, SOX4, SP140, SP140L, SP4, SPAG4, SPARC, SPARCL1, SPHK2, SPINK1, SPINK5, SPNS3, SPOCK2, SPON2, SPOUT1, SPP1, SPRR2D, SPRTN, SPRY1, SRGAP3, SRSF8, SSPN, SSR4, ST6GAL1, ST6GALNAC6, STAG3, STAMBPL1, STAT4, STAT5B, STIM2, STING1, STK10, STK17A, STK4, STMN1, STMN3, STRADB, SUPT20H, SUPT3H, SUPV3L1, SUSD3, SVIP, SWSAP1, SYNC, SYNE1, SYNE2, SYNGR1, SYNRG, SYT11, SYTL1, SYTL2, SYTL3, SZT2, TACC3, TACSTD2, TAF1C, TAF3, TAF9B, TAGAP, TAGLN, TAMM41, TARS3, TBC1D10A, TBC1D10C, TBC1D19, TBC1D2B, TBC1D4, TBCC, TBCD, TBX21, TC2N, TCF4, TCF7, TCHP, TCIM, TECPR1, TECR, TENT5C, TEPSIN, TESC, TESPA1, TFF1, TFF3, TFPI, TGDS, TGFBR3, THADA, THAP1, THAP6, THBS1, THEM4, THEMIS, THOC1, THY1, TIFA, TIGIT, TIMP1, TIMP3, TINAGL1, TLE4, TM4SF1, TMC8, TMEM100, TMEM116, TMEM120B, TMEM131L, TMEM140, TMEM141, TMEM154, TMEM156, TMEM161B, TMEM187, TMEM204, TMEM216, TMEM243, TMEM71, TMEM80, TMIGD2, TNF, TNFAIP3, TNFAIP8, TNFRSF10A, TNFRSF12A, TNFRSF13B, TNFRSF13C, TNFRSF17, TNFRSF18, TNFRSF25, TNFRSF4, TNFRSF9, TNFSF10, TNFSF14, TNFSF4, TNFSF8, TNIK, TNIP3, TNK2, TNNC1, TNNC2, TNRC6B, TNRC6C, TOB1, TOGARAM1, TOP2A, TOX, TP53INP1, TPD52, TPD52L1, TPM1, TPM2, TPPP3, TPRG1, TPSAB1, TPSB2, TRABD, TRABD2A, TRAF1, TRAF3IP3, TRAF5, TRANK1, TRAPPC2, TRAPPC6A, TRAT1, TRERF1, TRIB2, TRIM13, TRIM14, TRIM4, TRIM52, TRIM56, TRIM59, TRMT13, TRMU, TSC22D1, TSC22D3, TSEN54, TSHZ2, TSLIG3B, TSLIG3C, TSPAN32, TSPAN5, TSPAN7, TSPAN8, TSPYL2, TTC13, TTC14, TTC19, TTC32, TTC38, TTC39B, TTC5, TTF1, TTPAL, TUBA4A, TUBB2B, TUBD1, TUBE1, TUBGCP5, TUBGCP6, TUT1, TUT4, TXK, TXNDC15, TXNIP, TYROBP, TYSND1, U2AF1L4, UBA7, UBASH3A, UBE2C, UBE2V1, UBQLN2, UHRF2, ULK3, UNKL, UPK1B, USE1, USP11, USP16, USP20, USP28, USPL1, UTY, VAMP1, VAV3, VCAM1, VCAN, VCPKMT, VHL, VIM, VMAC, VNN2, VPREB3, VPS13A, VTI1A, VWA5A, VWF, WDR54, WDR6, WDR73, WDR89, WFDC2, XBP1, XCL1, XCL2, XPC, XPO4, XRN1, XRRA1, YAE1, YBEY, YDJC, YPEL1, YPEL2, ZAP70, ZBED2, ZBED5, ZBED6, ZBP1, ZBTB16, ZBTB2, ZBTB20, ZBTB25, ZBTB32, ZBTB37, ZBTB38, ZBTB44, ZC3H12D, ZC3H4, ZC3H6, ZC3H8, ZC3HAV1, ZCCHC7, ZEB1, ZFP14, ZFP62, ZFP90, ZFYVE27, ZFYVE28, ZMAT1, ZMYM2, ZMYM5, ZNF101, ZNF107, ZNF134, ZNF136, ZNF138, ZNF143, ZNF160, ZNF211, ZNF224, ZNF227, ZNF230, ZNF236, ZNF26, ZNF260, ZNF263, ZNF266, ZNF274, ZNF276, ZNF302, ZNF324, ZNF335, ZNF350, ZNF37A, ZNF394, ZNF397, ZNF420, ZNF43, ZNF430, ZNF431, ZNF44, ZNF445, ZNF480, ZNF493, ZNF506, ZNF512, ZNF544, ZNF559, ZNF566, ZNF567, ZNF586, ZNF600, ZNF611, ZNF654, ZNF675, ZNF680, ZNF683, ZNF7, ZNF701, ZNF708, ZNF721, ZNF75A, ZNF766, ZNF780A, ZNF790, ZNF791, ZNF821, ZNF83, ZNF830, ZNF875, ZNF880, ZNF91, ZNF92, ZNHIT6, ZRSR2, ZSCAN16, ZSCAN18, ZSWIM4, ZUP1
